Gene lists read by software from the paper's tables and supplementary files (Rummagene). Names were converted to human gene symbols, whatever the organism studied; row order is not kept.

Genes (21): LILRA1, LILRA2, LILRA3, LILRA4, LILRA5, LILRA6, LILRB1, LILRB2, LILRB3, LILRB4, LILRB5, TLR1, TLR10, TLR2, TLR3, TLR4, TLR5, TLR6, TLR7, TLR8, TLR9
Column: MI2010-536478.nxml--Unnamed_0
Caption: antigen presenting cells (APCs). The expression profile of TLRs on APCs varies between subsets (**Table 1**)  Expression profile of TLR and LILR on different APC subsets: this table depicts the known expression levels of TLRs and LILR on subsets of APCs. + denotes high expression, −/+ denotes weak expression, and − is no expression. ? is used where expression levels are yet to be determined [5–14]TLR1TLR2TLR3TLR4TLR5TLR6TLR7TLR8TLR9TLR10LILRA1LILRA2LILRA3LILRA4LILRA5LILRA6LILRB1LILRB2LILRB3LILRB4LILRB5

Paper: PMC2903975
